Paper: PMC11019176
Gene lists read by software from the paper's tables and supplementary files (Rummagene). Names were converted to human gene symbols, whatever the organism studied; row order is not kept.

Column: mmc1.xlsx-TableS1-TableS1_Disulfidptosis-related_genes_extracted_from_published_research
Genes (24): IQGAP1, OXSM, FLNA, PDLIM1, FLNB, DSTN, GYS1, CD2AP, SLC7A11, TLN1, CAPZB, ACTN4, INF2, NDUFA11, NCKAP1, MYH10, MYH9, MYL6, LRPPRC, NDUFS1, ACTB, SLC3A2, NUBPL, RPN1
